Paper: PMC11599045
Gene lists read by software from the paper's tables and supplementary files (Rummagene). Names were converted to human gene symbols, whatever the organism studied; row order is not kept.

Column: 42255_2024_1053_MOESM18_ESM.xlsx-Ex_Data_Fig_7c-Unnamed_0
Genes (5): ARNT PDXP BNIP3 PGK1 PNPO
